Paper: PMC7000701
Source: Rummagene, which extracts columns of genes from supplementary tables. Genes are given as human symbols even where the study used another organism, and not in the table's order.

Column: 12276_2019_Article_358.nxml--Gene_name
Caption: response, endoplasmic reticulum stress and antigen processing/presentation (P4HB, PDIA6, CALR, HSPA5, and HSP90AA1) (Table **3**)  Spearman correlation coefficients of altered platelet proteins and plasma levels of H3Cit and P4HB with aPLAsp-valueHSPD1HSPA5ACTBALBAPOA1ATB5BBIN2CALRCLIC1FERMT3FGB0.151170.191220.00653HSP90AA1ITGA6SERPINB1MAPRE2MYH9NAP1L1PSME1P4HBPDIA6RAB27BTPT1TPM3VCL0.001910.010270.10760
Genes (23): TPM3, NAP1L1, ITGA6, MAPRE2, MYH9, PDIA6, BIN2, FGB, CLIC1, ACTB, HSP90AA1, CALR, PSME1, P4HB, HSPA5, FERMT3, APOA1, VCL, TPT1, ALB, SERPINB1, RAB27B, HSPD1
